Paper: PMC4627381
Source: Rummagene, which extracts columns of genes from supplementary tables. Genes are given as human symbols even where the study used another organism, and not in the table's order.

Column: 13045_2015_Article_218.nxml--Phenotype
Caption: the original pleural effusion sample and later on the established RC cell line after **1**  Immunophenotype profile of primary DH-DLBCL cells and RC cells as determined by flow cytometryCD5CD10CD19CD20Kappa light chainLambda light chainCD79bCD23CD43CD44CD45CD11cCD200CD22CD3CD4CD8CD14CD30
Genes (13): CD14 CD19 CD200 CD22 CD4 CD44 CD5 CD8A FCER2 MME PTPRC SPN TNFRSF8
